Paper: PMC13651216
Source: Rummagene, which extracts columns of genes from supplementary tables. Genes are given as human symbols even where the study used another organism, and not in the table's order.

Column: 12967_2026_8615_MOESM6_ESM.docx-0-Name
Genes (5): CD86, GAPDH, MRC1, CD163, E2F6
